Paper: PMC5595433 (part 2 of 4)
Source: Rummagene, which extracts columns of genes from supplementary tables. Genes are given as human symbols even where the study used another organism, and not in the table's order.

Column: elife-27450-supp3.xlsx-Figure_5A_Gene_Lists-Genes_in_EutherianPlacen_and_wallaby_mg_and_Mouse_mg
Genes (1907): AASDH, AASDHPPT, AASS, AATF, ABCC1, ABCC4, ABCG1, ABHD11, ABHD12, ABHD4, ABHD5, ABI1, ABI2, ABL1, ABR, ACADSB, ACBD6, ACOT7, ACOX3, ACP1, ACP6, ACTR10, ACTR1B, ACTR3B, ACTR6, ACVR1, ACVR2A, ACYP1, ADAM17, ADARB1, ADAT2, ADCK1, ADCY1, ADCY7, ADCY9, ADD3, ADHFE1, ADRB2, ADSS1, AFAP1L2, AFF1, AFF4, AFG1L, AFG3L2, AFMID, AGBL3, AGL, AGPAT4, AGPAT5, AGPS, AGTPBP1, AHI1, AIDA, AKAP8, ALCAM, ALDH18A1, ALG14, ALG8, ALKBH1, AMMECR1L, AMN1, ANAPC1, ANAPC10, ANAPC4, ANGPTL2, ANKRD10, ANKRD28, ANKRD50, ANKS6, ANTXR1, ANTXR2, AP1AR, AP3B1, AP3S1, AP4E1, APBB2, APIP, APPBP2, APPL2, APTX, AQR, ARFGEF1, ARHGAP10, ARHGAP12, ARHGAP31, ARHGAP42, ARHGAP44, ARHGEF10, ARHGEF12, ARHGEF17, ARHGEF7, ARID2, ARID4A, ARL13B, ARL15, ARL2BP, ARL5B, ARL6IP1, ARMC8, ARRB1, ARRDC3, ARRDC4, ARSB, ARSK, ARVCF, ASAP1, ASB3, ASCC1, ASCC3, ASPH, ASPSCR1, ASXL1, ASXL2, ATAD2, ATF2, ATF7IP, ATG10, ATG16L2, ATL1, ATOX1, ATP10A, ATP11A, ATP11C, ATP2A2, ATP5F1D, ATP5MC2, ATP6V0A2, ATP6V1H, ATP9A, ATP9B, ATR, ATRNL1, ATXN3, ATXN7, ATXN7L1, AURKA, AVEN, AXIN1, AXIN2, BABAM2, BACE1, BACH2, BAHCC1, BAIAP2L1, BAMBI, BANP, BATF3, BBS9, BBX, BCAR3, BCL6B, BCL7B, BDH2, BDP1, BEND3, BEND4, BEND7, BFSP1, BHLHE41, BICC1, BICDL1, BIN3, BIVM, BLMH, BLTP3A, BMAL1, BMAL2, BMP2K, BNC1, BPGM, BRAF, BRCA1, BRCA2, BRD1, BRIP1, BRMS1L, BRWD1, BRWD3, BTAF1, BTBD9, BTRC, BUB1, BUB1B, BUB3, BUD13, BZW1, C2, C2CD3, CABLES1, CACHD1, CACNA1A, CACNA1G, CACNB3, CAMTA1, CAND2, CANT1, CAPN1, CAPRIN2, CARD14, CARS2, CASP6, CASP8, CASP9, CBL, CBLB, CBR4, CC2D2A, CCDC102A, CCDC126, CCDC13, CCDC138, CCDC141, CCDC18, CCDC50, CCDC57, CCDC62, CCDC66, CCDC85C, CCDC88A, CCK, CCNC, CCNT2, CCNY, CCNYL1, CD109, CD274, CD36, CD38, CD9, CDC14A, CDC14B, CDC40, CDC42BPA, CDC42EP3, CDC42SE2, CDC50A, CDC50B, CDC5L, CDCA2, CDCA7, CDH11, CDH23, CDK1, CDK11B, CDK13, CDK14, CDK17, CDKAL1, CDKL2, CDS1, CDYL, CEMIP2, CENATAC, CENPE, CENPF, CENPN, CENPP, CEP120, CEP135, CEP192, CEP250, CEP290, CEP350, CEP43, CEP55, CEP57, CEP57L1, CEP63, CEP68, CEP70, CEP97, CHAF1A, CHD1, CHD1L, CHD2, CHD7, CHD8, CHEK2, CHFR, CHIC2, CHN1, CHN2, CHRAC1, CHST15, CHST2, CHTF18, CIAO3, CILK1, CLCN4, CLEC16A, CLIC6, CLIP1, CLIP2, CLK4, CLMN, CLN6, CLN8, CLOCK, CLPTM1L, CMC1, CNOT1, CNOT12, CNOT6, CNST, CNTLN, COBLL1, COG5, COG6, COL12A1, COL15A1, COL4A5, COP1, COPB2, COPS5, COPS7A, COQ10B, COQ3, CORO2A, CORO7, COTL1, CP, CPAP, CPD, CPEB1, CPEB4, CPSF2, CPT1A, CRADD, CRBN, CREBL2, CREBZF, CREM, CRIM1, CRISPLD2, CRLF3, CROT, CSDE1, CSE1L, CSNK1G1, CSRNP2, CTDSPL2, CTNNAL1, CTPS2, CTSH, CTSO, CTTNBP2NL, CUEDC1, CUL2, CUL3, CUL5, CUTC, CWC27, CYB5R1, CYB5R4, CYFIP2, CYLD, CYRIB, CYTH1, DACT1, DAD1, DAPK1, DAPP1, DBN1, DBT, DCAF1, DCAF13, DCAF17, DCP1B, DCP2, DCUN1D1, DCUN1D3, DCUN1D4, DCUN1D5, DCXR, DDHD1, DDR2, DDX41, DDX5, DDX59, DENND1A, DENND2B, DENND2C, DENND4A, DENND5B, DEPDC1B, DERA, DET1, DHX29, DHX32, DHX57, DHX9, DIAPH3, DIP2B, DIS3, DISP1, DLGAP5, DLX3, DMAC2L, DMD, DMTF1, DNA2, DNAJB14, DNAJC13, DNAJC15, DNAJC24, DNAJC3, DNAJC5, DNAJC6, DNMBP, DNMT1, DOCK1, DOP1B, DOT1L, DPH1, DPH3, DPP4, DPP8, DPYSL2, DROSHA, DSC2, DST, DTD1, DTL, DTNB, DTX3L, DUSP19, DUSP28, DUSP6, DUSP8, DYNC1LI1, DYNC1LI2, DYNC2H1, DYNLT2B, DYNLT3, DYRK1A, DZIP1, DZIP1L, DZIP3, E2F3, E2F4, E2F7, E2F8, EAF2, EAPP, ECT2, EDEM3, EFHC1, EFNB2, EFR3A, EFR3B, EFTUD2, EGLN3, EHD3, EHMT1, EIF2AK3, EIF4A2, EIF4B, EIF4E3, EIF4EBP2, EIF5, EIF5A2, ELAC1, ELAC2, ELK3, ELMO1, ELMOD2, ELMOD3, ELOC, ELOVL2, EML1, EML4, ENDOD1, ENTPD1, ENTPD6, EPB41L2, EPB41L3, EPC1, EPC2, EPHA2, EPHA7, EPN1, EPN2, EPN3, ERBB3, ERC1, ERCC3, ERCC5, ESF1, ESYT3, ETAA1, ETS1, ETS2, EVC, EVC2, EVI5, EVL, EXD2, EXO1, EXOC2, EXOC5, EXOC6, EXOSC10, EXTL3, EZH2, FAABTP, FABP4, FAF1, FAHD1, FAM114A1, FAM117A, FAM117B, FAM13B, FAM149A, FAM161B, FAM167A, FAM169A, FAM171A1, FANCB, FANCC, FANCD2, FANCI, FANCL, FANCM, FAR1, FARP1, FARP2, FBH1, FBLN5, FBN1, FBXL14, FBXL18, FBXL20, FBXL4, FBXL5, FBXO10, FBXO11, FBXO28, FBXO30, FBXO31, FBXO32, FBXO33, FBXO36, FBXO8, FBXW7, FCHO2, FEM1C, FER, FGD4, FGD5, FGD6, FGFR2, FGGY, FHDC1, FHIP1A, FHIP2A, FHL1, FHL2, FHOD3, FIG4, FIP1L1, FKTN, FLNB, FLT4, FMNL2, FMO5, FMR1, FNBP1, FNDC3A, FNIP1, FOXN2, FOXN3, FOXO4, FOXP1, FRAS1, FREM1, FRK, FRMD6, FRMD7, FRRS1, FRS2, FRY, FRYL, FSD1L, FST, FUT8, FXN, FYB1, FYN, G3BP2, GAA, GAB2, GAK, GALNT1, GALNT10, GALNT11, GALNT7, GAN, GAPVD1, GAS6, GAS7, GATA3, GATAD2A, GBE1, GBF1, GCA, GCLM, GDAP2, GEMIN8, GEN1, GFPT2, GGT6, GIGYF2, GIMAP4, GLDC, GLIPR2, GLO1, GLS, GLS2, GLYR1, GMFB, GMNN, GNA12, GNA13, GNA14, GNAI1, GNAI3, GNAO1, GNAQ, GNB4, GNB5, GNPNAT1, GNPTAB, GOLGA5, GOLM2, GOLPH3L, GOPC, GPAM, GPBP1, GPC6, GPD2, GPR107, GPSM2, GPX8, GRAMD1B, GRAP, GRB10, GRHL2, GRHL3, GRIA3, GRIP1, GRK6, GSS, GSTCD, GTF2H3, GTF3A, GTF3C4, GTF3C5, GUCY1B1, GUF1, GUK1, GULP1, GXYLT1, H2AZ2, HACL2, HAT1, HAUS5, HCFC2, HDHD2, HEATR1, HEATR5A, HEATR5B, HECA, HEG1, HELB, HELQ, HEMK1, HEMK2, HERC1, HERC2, HERC3, HGSNAT, HIF1A, HIPK3, HIVEP1, HIVEP2, HK2, HLCS, HMBOX1, HMGN1, HMGN3, HMMR, HNRNPH3, HOMER2, HPS3, HPS5, HS2ST1, HS6ST2, HSCB, HTATSF1, HTRA3, HTT, HYCC1, IARS2, ID3, IDS, IFIH1, IFNGR1, IFT20, IFT52, IFT57, IFT74, IFT80, IFT81, IFT88, IGDCC4, IGF1, IGF2R, IKBIP, IKZF1, IL1R2, IL1RAP, IL6ST, IMPA1, IMPDH2, INO80D, INPP4A, INPP5F, INPPL1, INSIG2, INTS10, INTS12, INTS2, INTS8, INTU, IPO7, IPO9, IQCE, IRAG2, IRAK2, IREB2, IRF1, IRS2, ISY1, ITFG1, ITGA2, ITGA6, ITGA9, ITGAV, ITGB3, ITGB4, ITGB5, ITGB6, ITPK1, ITPR2, ITPR3, ITSN1, ITSN2, IWS1, JAG1, JAG2, JAK1, JAK2, JAM2, JAM3, JARID2, JMJD6, JMY, KANK1, KAT2B, KCNH2, KCNK1, KCNK5, KCTD18, KCTD3, KCTD5, KDELR1, KDM1A, KDM1B, KDM2B, KDM6B, KDR, KHDRBS3, KIDINS220, KIF11, KIF13A, KIF13B, KIF14, KIF18A, KIF20B, KIF21A, KIF23, KIF24, KIF2A, KIF3C, KIF5B, KIF5C, KIN, KIT, KLF7, KLHDC10, KLHL2, KLHL22, KLHL23, KLHL24, KNL1, KRAS, KRR1, KTN1, KYAT1, KYAT3, L3MBTL3, LAMA4, LAMA5, LAMC2, LANCL1, LARGE1, LARP4B, LARS1, LARS2, LATS2, LBR, LCA5, LCP1, LCP2, LDB2, LDHA, LDHB, LDLR, LHPP, LIN52, LIN54, LIN9, LIPG, LIPT2, LMAN1, LMAN2L, LMBR1, LMBRD1, LMBRD2, LMNB1, LMO2, LMO7, LONRF3, LPIN2, LPIN3, LPL, LRCH1, LRIG2, LRIG3, LRP12, LRRC1, LRRC28, LRRC49, LRRCC1, LRRK1, LSM12, LSM14B, LSM4, LSM7, LTBP1, LYN, LYPLA1, LYST, MAD1L1, MAGI1, MAGI3, MALT1, MAML1, MAML2, MAN2A1, MAN2B2, MANEA, MANSC1, MAP2K1, MAP2K4, MAP2K5, MAP3K2, MAP3K5, MAP4K5, MAP6, MAPK3, MAPK9, MAPKBP1, MARK2, MAST4, MASTL, MAU2, MBD4, MBD5, MBIP, MBNL1, MBNL2, MBNL3, MBOAT1, MBP, MCAM, MCC, MCCC2, MCM10, MCM3, MCM6, MCTS1, MDFIC, MDN1, ME2, MECP2, MED14, MED23, MED27, MED31, MED4, MEF2A, MEF2C, MEGF6, MEIS1, MEMO1, MEOX2, MERTK, METAP1D, METTL27, METTL3, MEX3C, MEX3D, MFF, MGAM, MGAT4A, MGAT5, MGP, MGRN1, MIA2, MIB1, MICAL2, MICAL3, MID1, MID2, MIF, MINDY1, MIPEP, MIPOL1, MKS1, MLF1, MLLT1, MLLT10, MLLT3, MMD, MME, MMP2, MMP28, MMUT, MN1, MND1, MON1A, MORN2, MOSPD2, MPHOSPH9, MPP1, MPPE1, MPPED2, MRAS, MREG, MRPL13, MRPL15, MRPL3, MRPL38, MRPS6, MRTFA, MRTFB, MSH2, MSH3, MSL3, MSRB2, MSRB3, MSX2, MTAP, MTBP, MTF2, MTFMT, MTHFD1L, MTHFD2L, MTIF2, MTMR1, MTMR10, MTMR12, MTMR14, MTMR2, MTMR6, MTMR9, MTRF1, MYB, MYBL1, MYBL2, MYCBP2, MYLIP, MYNN, MYO18A, MYO1B, MYO1D, MYO1E, MYO5A, MYO5C, MYO9A, MYOM3, N4BP1, N4BP2, N4BP2L1, N4BP2L2, NAA15, NAA30, NAA35, NAA50, NAAA, NAB1, NAE1, NANP, NAPEPLD, NAPG, NARF, NARS2, NAV2, NAV3, NCALD, NCAPD3, NCAPG, NCBP1, NCEH1, NCK1, NCKAP5, NCOA3, NDC80, NDFIP1, NDFIP2, NDUFAB1, NDUFAF2, NDUFB5, NECTIN3, NEDD1, NEDD4, NEDD4L, NEDD9, NEIL3, NEK1, NEK3, NEK9, NEO1, NET1, NFAT5, NFATC1, NFATC2, NFATC3, NFIA, NFKB1, NFKBIZ, NFU1, NFX1, NGDN, NGFR, NID2, NIN, NINL, NIPA1, NKAIN1, NKD1, NLK, NLN, NLRC5, NME7, NMNAT3, NMT2, NNT, NOL10, NOL11, NOP14, NOTCH1, NOX4, NPAT, NPC1, NPHP1, NPM3, NPRL3, NR1D2, NR2C2, NR3C1, NR6A1, NRF1, NSD1, NSF, NSMAF, NSUN2, NSUN3, NT5DC1, NT5DC3, NT5E, NUAK1, NUBPL, NUCKS1, NUDCD1, NUDT21, NUDT7, NUP133, NUP160, NUP42, NUP54, NUP93, NVL, OCEL1, OCIAD1, OCRL, OFD1, OGN, OLFML2B, ORC2, ORC3, ORC4, ORC5, ORMDL3, OSBPL10, OSBPL11, OSBPL8, OSBPL9, OSCP1, OSTC, OTUD3, OTULINL, PACRGL, PACS2, PADI2, PAFAH2, PAK2, PALLD, PAMR1, PANK4, PAPOLG, PARD3B, PARD6G, PARG, PARM1, PARN, PARP11, PARP14, PARP4, PARVA, PAXIP1, PBRM1, PBX3, PCCA, PCDH18, PCGF5, PCMTD1, PCNX1, PCSK5, PCYT1A, PDCL, PDE10A, PDE3A, PDE4B, PDE4D, PDE5A, PDE8A, PDE9A, PDGFA, PDIK1L, PDK1, PDK3, PDRG1, PDS5B, PDSS2, PDZD2, PDZD8, PELI2, PEMT, PER3, PEX13, PEX26, PEX3, PFDN4, PFKM, PFKP, PGAP2, PGGT1B, PGM2, PGM2L1, PGM5, PHACTR4, PHC1, PHF13, PHF7, PHLDA1, PHLDB2, PHOSPHO1, PHOSPHO2, PHTF2, PI4K2B, PIAS1, PIBF1, PIF1, PIGA, PIGN, PIGQ, PIGT, PIK3C2B, PIK3CA, PIK3R3, PIK3R4, PINK1, PIP4K2A, PIP4P2, PIP5K1B, PIR, PKIA, PKNOX1, PKP4, PLA2R1, PLAGL1, PLAT, PLBD2, PLCB4, PLCD1, PLCE1, PLCG2, PLCL2, PLD1, PLEK2, PLEKHA1, PLEKHA2, PLEKHA3, PLEKHA5, PLEKHA8, PLEKHF2, PLEKHG1, PLEKHH2, PLEKHJ1, PLOD2, PLRG1, PLS1, PLTP, PLVAP, PMS1, PNN, POGLUT1, POGLUT3, POLA1, POLB, POLE, POLE2, POLI, POLK, POLQ, POLR1B, POLR3B, POLR3F, POLR3G, POMT2, PON3, POP4, POR, POSTN, POU2F1, PPARGC1A, PPAT, PPDPF, PPFIBP1, PPHLN1, PPIL2, PPL, PPM1B, PPP1R12B, PPP1R13B, PPP2R2C, PPP2R3A, PPP2R5E, PPP3CB, PPP3CC, PPP4R1, PPP4R2, PPWD1, PRC1, PRDM1, PRDM10, PRDM15, PRDM5, PRDX1, PREP, PREPL, PREX2, PRICKLE2, PRIM1, PRKAA1, PRKAR1B, PRKAR2A, PRKAR2B, PRKCA, PRKCE, PRKCH, PRKDC, PRKG1, PRKX, PRLR, PRMT3, PRMT5, PRMT6, PROCR, PROM1, PRPF39, PRPF40A, PRPS2, PRSS12, PRTG, PRUNE2, PSAT1, PSD3, PSEN1, PSKH1, PSMD12, PSMD5, PSPC1, PTCD1, PTCD3, PTCH1, PTDSS1, PTGR2, PTK2, PTPN12, PTPN14, PTPN3, PTPN4, PTPRB, PTPRD, PTS, PUS10, PUS3, PWP2, PWWP2A, PXDN, PYCR3, PYROXD1, QPCT, QRICH1, QTRT2, R3HDM1, RAB11FIP1, RAB11FIP3, RAB14, RAB15, RAB23, RAB28, RAB2A, RAB31, RAB3IP, RAB43, RAB4A, RAB8B, RABGAP1L, RABL3, RAD51, RAD51AP1, RAD51C, RAD54B, RAE1, RAF1, RAI14, RALGAPA2, RALGPS1, RALGPS2, RAMP3, RANBP10, RANBP17, RAP1GDS1, RAPGEF3, RAPGEF4, RAPGEF5, RARA, RARG, RARS2, RASA1, RASA2, RASA3, RASAL2, RASGEF1B, RASGRP3, RASSF2, RASSF6, RB1, RBBP4, RBBP5, RBBP8, RBBP9, RBL2, RBM17, RBM20, RBM33, RBM34, RBM38, RBMS3, RBPJ, RBPMS2, RC3H1, RC3H2, RCAN1, RCC1, RCL1, RCOR1, REEP5, RELN, REPS2, REV1, REV3L, RFC1, RFESD, RFLNB, RFWD3, RFX3, RFX7, RFXAP, RGL1, RGS10, RGS3, RHBDD1, RHBDF2, RHEB, RHOA, RHOBTB3, RHPN1, RHPN2, RIGI, RIN2, RIOX2, RIPK4, RLF, RMND1, RNF114, RNF115, RNF123, RNF128, RNF130, RNF149, RNF168, RNF170, RNF220, RNF24, RNF38, RNF6, RNF8, RNFT2, RNGTT, RNMT, RO60, ROBO1, ROBO2, ROR2, RP2, RPA1, RPAP1, RPF2, RPGR, RPGRIP1L, RPIA, RPL17, RPL21, RPL37A, RPP30, RPRD1B, RPS3, RPS6KA2, RPS6KA3, RPS6KA6, RPS6KC1, RSAD1, RSF1, RSPRY1, RSU1, RTN1, RTTN, RUFY1, RUFY2, RYK, S100A1, SAAL1, SALL2, SAMHD1, SAP130, SAP30, SASH1, SATB1, SCAMP1, SCAP, SCAPER, SCARB2, SCFD2, SCLT1, SCML4, SCYL2, SDCCAG8, SDHA, SDK2, SEC16B, SEC22A, SEC24A, SECISBP2, SEL1L, SEL1L3, SELENON, SEMA3E, SEMA4A, SEMA4D, SEMA5B, SENP1, SENP6, SENP7, SEPSECS, SERAC1, SERGEF, SET, SETD3, SETD4, SETD5, SETX, SF1, SFMBT1, SFMBT2, SFXN3, SGK2, SGK3, SGMS1, SGSM1, SGTA, SH2B3, SH2D4A, SH3BGRL2, SH3PXD2A, SH3PXD2B, SH3TC2, SH3YL1, SHB, SHCBP1, SHPRH, SHQ1, SHROOM2, SIK2, SIK3, SIKE1, SIN3A, SIPA1L2, SIRAL1, SIRT5, SKA2, SKA3, SKAP2, SLAIN2, SLC10A7, SLC12A2, SLC12A6, SLC12A7, SLC16A12, SLC1A3, SLC22A15, SLC22A5, SLC25A21, SLC25A24, SLC25A43, SLC26A7, SLC27A4, SLC30A9, SLC34A2, SLC35B4, SLC35E3, SLC36A4, SLC37A1, SLC37A4, SLC38A1, SLC38A6, SLC38A9, SLC39A10, SLC41A3, SLC43A3, SLC45A4, SLC4A7, SLC5A3, SLC6A2, SLC7A1, SLC7A7, SLC9A9, SLCO3A1, SLCO4C1, SLIT2, SLK, SLTM, SLX4, SMAD3, SMAD5, SMAD9, SMARCA5, SMARCAL1, SMARCE1, SMC5, SMG1, SMG5, SMG7, SMOC2, SMURF1, SMYD2, SMYD3, SNAPC1, SNAPC3, SNAPC4, SNAPC5, SNRNP40, SNX14, SNX25, SNX29, SNX30, SNX6, SNX9, SOCS7, SORBS2, SORL1, SORT1, SOS1, SOS2, SOX5, SOX6, SOX7, SP3, SPA17, SPAG1, SPAST, SPATA13, SPATS2, SPG11, SPIRE1, SPNS2, SPOCK1, SPON1, SPRED1, SPTY2D1, SQLE, SRBD1, SRC, SRCIN1, SRD5A3, SRGAP1, SRGAP2, SRPX, SS18, SSBP2, SSBP4, SSH1, SSX2IP, ST13, ST3GAL3, ST6GAL1, STAG1, STAG2, STAG3, STAM2, STARD5, STARD8, STAT1, STAU2, STC1, STEAP2, STIL, STIM2, STK11, STK17B, STK3, STK38, STK38L, STON1, STRADB, STRN, STX18, STX1A, STXBP3, STXBP4, STXBP5, STXBP6, STYX, SUFU, SULF1, SULF2, SUMF1, SUSD1, SVIL, SYAP1, SYMPK, SYNE1, SYNJ1, SYTL3, SYTL4, TADA1, TADA2A, TAF4B, TAF5L, TANC1, TANC2, TANK, TAOK1, TAPT1, TARS1, TASP1, TATDN3, TBC1D14, TBC1D15, TBC1D16, TBC1D19, TBC1D2, TBC1D22B, TBC1D23, TBC1D8, TBC1D9, TBCE, TBCEL, TBK1, TBL1X, TCEA1, TCERG1, TCF12, TCF4, TCF7L2, TCP11L2, TCTN1, TDRD3, TDRD7, TEC, TECPR1, TECPR2, TENT2, TENT4A, TENT4B, TENT5A, TESK2, TET1, TEX2, TEX9, TFAP4, TFCP2L1, TFPI, TFRC, TGFB2, TGFB3, TGFBI, TGFBR3, THADA, THBS2, THNSL1, THNSL2, THOC1, THSD4, THUMPD2, TIAM1, TIAM2, TK2, TKT, TLE4, TLK1, TLK2, TLN2, TM2D2, TM6SF1, TM7SF3, TMC5, TMC6, TMC8, TMCC2, TMED10, TMEFF1, TMEM131, TMEM144, TMEM14C, TMEM17, TMEM175, TMEM18, TMEM184A, TMEM192, TMEM204, TMEM209, TMEM214, TMEM220, TMEM38B, TMEM47, TMEM67, TMOD1, TMTC3, TMTC4, TMX1, TMX4, TNC, TNFRSF11B, TNFRSF19, TNFRSF1B, TNFRSF21, TNIP1, TNPO3, TNRC6C, TOP2B, TOR1AIP1, TOX2, TPK1, TPST2, TRA2A, TRAF3, TRAF3IP2, TRAK1, TRAPPC10, TRIB2, TRIM16, TRIM23, TRIM33, TRIM36, TRIM37, TRIM65, TRIT1, TRMT11, TRPV2, TRUB1, TSC22D3, TSEN2, TSPAN12, TSPAN13, TSPAN5, TSPAN6, TTBK2, TTC13, TTC23, TTC33, TTC39C, TTC8, TTF1, TTK, TTLL5, TUBD1, TUBE1, TUBGCP3, TULP4, TUSC3, TXNDC11, TXNDC16, TYMS, UBA3, UBAP2, UBASH3B, UBE2D3, UBE2H, UBE2Z, UBE3A, UBE3C, UBL7, UBLCP1, UBR2, UBR3, UBTD1, UBXN2B, UBXN6, UCHL3, UFSP2, UGGT2, UHRF2, UIMC1, UMPS, UNC13B, UNC5CL, UPF1, URB2, USP14, USP15, USP25, USP31, USP43, USP45, USP47, USP48, USP54, USP7, UTP15, UTP20, VANGL1, VARS1, VAV3, VBP1, VCAM1, VCAN, VCPIP1, VDAC2, VMA12, VPS13B, VPS13C, VPS13D, VPS26C, VPS36, VPS45, VPS53, VPS54, VPS8, VRK1, VRK2, VTI1A, WARS2, WASF1, WASF2, WASL, WDFY1, WDFY3, WDHD1, WDR11, WDR33, WDR35, WDR47

Column: elife-27450-supp3.xlsx-Figure_5A_Gene_Lists-Genes_in_WallabyPlacenta_and_EutherianPlacen_and_wallaby_mg
Genes (74): ADAM32, ADAM33, AIF1, APOM, ARHGAP45, ATF7IP2, ATP6V0A4, ATP6V0D2, B3GNT5, CFI, CIDEB, CIT, CLDN2, CLEC1A, CMKLR2, COPG2, CPT1B, DOK2, ERMAP, F13A1, FA2H, FCER1G, FGA, GATA1, GCM1, GLYCTK, GPR173, GRAMD2A, GSTM3, HEMGN, HIF3A, HOXC6, HSD11B2, IGDCC3, IGF2BP1, ITIH2, KEL, LAPTM5, LSM5, MAP4K1, MST1, MTUS2, MXD3, NFE2, NNMT, NUDT15, P2RX1, PITX2, POU2F3, PRF1, PTGIS, PTPMT1, QPRT, RBP4, RIPOR3, SCO2, SERPINA6, SERPINC1, SERPIND1, SLA, SLC25A34, SLC26A1, SLC3A1, SLC4A1, SLC5A11, SMTNL2, SNX22, STAB2, TBX20, TM4SF5, TMEM100, TMSB4X, TNNC1, VWCE

Column: elife-27450-supp3.xlsx-Figure_5A_Gene_Lists-Genes_in_EutherianPlacen_and_wallaby_mg
Genes (105): AADAC, ABCA4, ADAP2, AFF2, AGXT2, AKR1D1, AMZ1, ATP8A2, AUTS2, BAAT, BIN2, BNC2, CACNA1H, CAPN3, CCDC40, CLTRN, COL2A1, COLEC10, COLEC11, CPZ, CSF1R, CUBN, DKK1, DMGDH, DNHD1, DOK5, DRC9, EFCAB7, EFHC2, FABP2, FAM124A, GPNMB, GUCY2C, H4C3, HAPLN1, HCLS1, HHEX, HHIP, HPGD, HPSE, IGFBP1, IL18, IL1RN, ITGA4, ITK, KCNQ4, KLHL6, KMO, KY, KYNU, LEPR, MCOLN2, MCOLN3, MEIS2, MFAP5, MRO, MYLK3, MYO1G, NCKAP1L, NEURL1B, NHEJ1, NPL, NRG4, P2RY14, PAPPA2, PDE1A, PDE6C, PEX5L, PGC, PIK3AP1, PKHD1L1, PLEK, PRDM14, PRDM6, PTPRC, RBM44, RIMKLB, RNF157, RNF17, RUNDC3B, RUNX1T1, SACS, SALL1, SDSL, SERP2, SGPP2, SH3TC1, SLC13A4, SLC14A1, SLC27A2, SLC2A5, SLIT1, SNAP91, SYT13, SYT14, TBX4, TDRD5, TMEM108, TNNI1, TNNT3, TREM2, TRERF1, TRMT61B, UCHL1, USP50

Column: elife-27450-supp3.xlsx-Figure_5A_Gene_Lists-Genes_in_WallabyPlacenta_and_wallaby_mg
Genes (387): ABCB1, ABCC6, ABCG8, ACAA1, ACAN, ACP4, ACR, ACTBL2, ACTN3, ADAD1, ADAMDEC1, ADAMTS14, ADAP1, AFP, AGMAT, AGRP, AGXT, ALPK3, ANGPTL7, ANKH, ANKMY1, APOA1, APOA4, APOA5, ARHGAP30, ARL9, ART5, ASB14, ASCL3, ASIP, ASMTL, ATP1B4, ATP2A1, AUNIP, BARHL1, BBOF1, BIRC7, BLTP1, BRICD5, BSN, C1QTNF5, C4BPB, CA2, CA3, CACNA1F, CACNA1S, CALB2, CALCOCO2, CALML6, CARD11, CASP10, CATSPERG, CATSPERH, CATSPERQ, CC2D2B, CCDC83, CCL19, CCNP, CD163, CD207, CD40LG, CD79B, CDX2, CELF3, CELSR3, CETP, CFAP144, CFAP73, CFAP77, CFD, CHD5, CHGA, CHMP4A, CHST8, CIB3, CIMAP1A, CLDN9, CLEC18A, CNFN, CNNM1, CNTNAP2, CPA4, CPNE9, CPO, CPS1, CREG2, CSRP3, CSTA, CTNNA3, CTRB1, CYB5R2, CYP2J2, CYP2U1, CYP4F22, CYP51A1, DDX39A, DELE1, DGKB, DHH, DHRSX, DLGAP1, DLL3, DNAH3, DRC11L, DRGX, DTHD1, ECPAS, EFCAB6, EIF3J, ENPP6, ENTPD8, EPS8L3, EPX, ERN2, ESM1, ETV2, FABP1, FABP6, FAM110D, FAM180B, FANK1, FAXDC2, FBP2, FGF21, FGF23, FH, FITM1, FNDC8, FOXA2, FOXN4, FOXP3, FRMD1, FSHR, FTCD, FTL, GABRR2, GAS2L2, GAST, GBX1, GCG, GCN1, GIPC3, GJC2, GNAT1, GNB3, GNG13, GOT1L1, GPI, GPR17, GRM2, GRM4, GRM6, GYG2, HAAO, HAMP, HCST, HENMT1, HGD, HIGD1B, HLA-DMA, HM13, HOXC8, HOXC9, HRH2, HSD17B1, HSD17B14, HSD17B8, HSF5, HTRA4, IGFN1, IHH, IL11RA, IL12A, IL4I1, IL4R, ITGAE, ITIH3, JSRP1, KCNAB1, KCNG2, KCNH3, KCNJ12, KCNJ14, KIAA0232, KIAA0319L, KIAA0586, KIAA0930, KIAA1549, KIAA1755, KLF1, KLHDC7B, KLHL10, KMT5A, KPNA5, LAMP5, LCTL, LDHAL6B, LEF1, LHX4, LIPC, LMAN1L, LONRF2, LRRC3C, LRRC71, LRRC72, LRRN4, LSMEM2, LTC4S, LVRN, LYPD6B, MAMSTR, MAN1A1, MATCAP1, MCCD1, MEI1, MEIOC, MGAM2, MLNR, MMP21, MMP23B, MORC1, MORN3, MOV10L1, MRC1, MYH7B, MYL1, MYL11, MYLK2, MYO15A, MYO16, MYOZ1, NAALADL1, NCCRP1, NECAB1, NEURL1, NHSL3, NKAPL, NODAL, NOXA1, NR1I3, NR2E1, NR2F1, NRN1L, NT5C3A, NT5DC4, OASL, OAZ3, OC90, OR10Z1, OR5AS1, OTC, OTOP3, OTOR, OTOS, OTUD7A, OVOL3, OXT, PBLD, PCDHGC5, PCNX2, PCP2, PDE6B, PDIA2, PDXP, PDZD9, PHACTR3, PHOX2A, PITX1, PKHD1, PLA2G12B, PLA2G1B, PLA2G5, PLIN5, PLK5, PMP2, PNMT, PON1, POU2F2, PPP1R1A, PPP4R3A, PRKCB, PRRT3, PRRX2, PRSS27, PRSS54, PSPN, PTGDR2, PTGFR, PTGIR, PTK6, QKI, RASGEF1C, RASL10B, RBFOX1, RBM23, RELL2, REM1, RGN, RIMKLA, RLBP1, RPRM, RSPH6A, RSPO3, RTN4RL2, SAMD4A, SBK2, SCD, SCN10A, SCN2A, SCRT1, SDS, SEBOX, SERPINB1, SERPINB12, SERPINF2, SFRP5, SFTPB, SGIP1, SH2D3A, SLC15A1, SLC1A7, SLC22A2, SLC22A7, SLC24A4, SLC26A3, SLC26A4, SLC35E2B, SLC36A3, SLC39A5, SLC45A2, SLC71A1, SNX31, SOAT2, SPIB, SRPRA, ST6GAL2, STYXL1, SULT4A1, SUPT16H, SUPT20H, SUPT4H1, SUSD5, SYNGR4, SYPL1, SYTL5, TBC1D10C, TCAP, TIPE2, TLDC2, TM4SF18, TMEM131L, TMEM132E, TMEM151A, TMEM163, TMEM171, TMEM178A, TMEM179B, TMEM223, TMEM91, TMLHE, TNFRSF8, TNNC2, TOMM20L, TP53BP2, TP53I13, TP53I3, TP53RK, TP63, TP73, TPRG1L, TREH, TRPM2, TSHR, TSKS, TSNARE1, TSPAN32, TTC7A, TTC9B, TUBB, UBE2D4, UGT8, UPK3B, UTP4, VAMP7, VGF, WASHC4, WASHC5

Column: elife-27450-supp3.xlsx-Figure_5A_Gene_Lists-Genes_in_WallabyPlacenta_and_Mouse_mg
Genes (163): ABHD15, ADAMTS8, ADAMTSL4, ADGRA1, ADGRA2, ADGRF3, ADORA2A, ANXA8, APMAP, ATP1B2, B4GALNT3, B9D1, BAG6, C1QTNF9, CAMK2N2, CAMSAP3, CCDC106, CCM2L, CD164L2, CDC42EP5, CDK18, CEP41, CERS2, CLDN8, CMC4, CNTD1, COA7, COLGALT1, CPTP, CTSW, DDX39B, DMC1, DMTN, DNAAF2, DPF1, DUSP2, EBF4, EDA, EDN1, EDN2, EFNA3, ELP6, ENKD1, FADS6, FAM219B, FILIP1, GCFC2, GDNF, GFRA2, GLMP, GNMT, GP1BB, GUCD1, H2AC25, HES6, HGH1, HP, HPX, IBA57, ICAM4, IFT22, IL17C, IL23A, IQSEC2, KANK4, KCND1, LGALS7, LIN7A, LIN7B, LRRC36, LURAP1L, LYPD3, LYSET, MAPK8IP1, MAST1, MATN4, MBLAC2, MCMBP, MFSD12, MIDEAS, MMP17, MOB3C, MRPL57, MYH11, NATD1, NELFCD, NHERF4, NIFK, NRGN, NTMT1, NUDT8, OPN1SW, ORAI2, OSER1, P2RX2, P2RX6, P3H1, P3H4, PARD6A, PDZD7, PDZK1, PENK, PIMREG, PIP5KL1, PIPOX, PITHD1, PM20D1, PPARA, PRR7, PRRT2, PRXL2A, PTCH2, PTRH1, PXYLP1, PYM1, RASD2, RASL10A, REEP2, RNF208, RNLS, RTCA, SAMD14, SASH3, SELENOS, SFTPD, SGTB, SHD, SLC15A3, SLC2A10, SLC2A6, SLC35F6, SLC37A2, SLC52A2, SLC5A2, SLC5A5, SLC7A4, SP6, SPACA6, SPEF1, STK26, SYNGR3, TAS1R3, TBX6, TDRP, TMEM237, TMEM263, TMPRSS13, TNF, TRPV4, TSPAN1, U2SURP, UVSSA, VPS37D, VSIG10L, WDR83OS, WDR86, WFIKKN1, WNT10A, WNT5B, WNT9A, XIRP1, XXYLT1, YAE1

Column: elife-27450-supp3.xlsx-Figure_5A_Gene_Lists-Genes_in_WallabyPlacenta_only
Genes (157): ADCYAP1, AHSP, AKAP17A, AMBP, AMN, ANKRD33, ANKRD34B, ANKRD61, APOA2, APOC3, AQP12A, ASB16, ASB5, ASCL2, ASPHD1, ATP8B3, BAIAP2L2, BCO2, BEST2, BHMT, BPIFB3, CA12, CACNA1I, CAMK2B, CCN5, CDH16, CDX1, CEACAM16, CEMIP, CHAD, CHST13, CIDEC, CLDND2, COL26A1, CPA5, CREB3L3, CRNN, CRTAC1, CRYBB2, CTRL, DENND11, DISP2, DNASE2, DPYSL5, DRC5, DUOXA2, EMX1, ENOSF1, ERICH4, F9, FAM163B, FAM177A1, FBXO24, FBXO39, FER1L5, FFAR1, G6PD, GALR3, GCGR, GFRA3, GLRA1, GLYAT, GNGT1, GPR171, GPRIN1, GSC2, GUCA2B, HAPLN4, HBE1, HES4, HOXA6, HPCA, HTR6, IFITM5, INSL5, KCNH4, KCNJ11, KCNS1, KIAA0513, KIAA0753, KLHL35, KMT5B, KRT82, LAMB4, LEAP2, LGALS2, LIM2, LINGO4, LRRC46, LTB, LY6G6C, LYL1, MIOX, MMP24, MMP7, MMP9, MOGAT2, MOGAT3, MPP4, MSMP, MYL5, PDE6G, PLIN1, PNPLA5, PPP1R1B, PRLH, PRR33, PRSS21, PRSS57, R3HDML, RAB26, RAX2, RESF1, RETN, RIMBP3, RNF183, SCGB1C1, SCNN1D, SDR16C5, SEC14L3, SERPINA10, SHH, SLC13A2, SLC22A6, SLC22A8, SLC2A4RG, SLC30A3, SLC51A, SLC7A3, SNCB, SPHKAP, STK17A, SUGCT, SUN5, SYT8, TDRD10, TGM5, THEMIS2, THPO, TIMM8A, TMEM145, TMEM150B, TMEM190, TMEM213, TMEM92, TNFSF14, TRANK1, TREX2, TSNAXIP1, TSSK3, TTLL9, VAX2, WDR97, WFDC5, WWC3, XPNPEP2, XRRA1

Column: elife-27450-supp3.xlsx-Figure_5A_Gene_Lists-Genes_in_EutherianPlacen_only
Genes (270): A1CF, A2M, AADAT, ACP7, ADRA2B, AFG2B, ALDH1A2, ANGPTL3, ANGPTL6, ANXA9, APOC2, AQP11, ASB4, B3GNT7, BBS10, BCAT1, BDKRB2, BEND6, BEX1, BEX4, BMP5, BMP8A, BMP8B, BTBD19, BTK, C1QB, C1QC, CABP7, CALML4, CCBE1, CCT6A, CD247, CD40, CD52, CD53, CD83, CDHR5, CDKL4, CDKN2A, CDKN2B, CEACAM5, CEBPD, CFAP251, CFL1, CHKB, CHRDL1, CHSY3, CKMT2, CLEC12A, CLEC7A, CNRIP1, COLQ, CORO1A, CTSS, CX3CR1, CXCR2, CYP11A1, CYSLTR1, CYTH4, DDI2, DDX3Y, DIO3, DKK2, DLK1, DNASE1L3, EID2, EPB42, ERP27, ERV3-1, EVI2A, F10, F13B, F2RL2, FAM120AOS, FAM162B, FANCE, FGB, FLRT2, FLT3, FMO4, FMR1NB, FOXF2, G0S2, GABRE, GABRP, GALNT6, GAP43, GATA4, GATA6, GC, GIMAP1, GIMAP5, GJB5, GKN1, GNAT2, GNGT2, GPR55, GREB1, GREM2, GSPT2, GYPA, H1-5, H2AC11, H2AC13, H2AC20, H2AC6, H2AC7, H2AC8, H2BC11, H2BC12, H2BC9, H3-5, H3C2, H3C3, H3C4, H3C6, H4C2, HAND2, HCN2, HEXIM2, HEY2, HHIPL1, HLX, HOXA10, HOXA11, HOXD9, HPD, HPGDS, HSD17B2, HSD3B1, HSH2D, IGSF1, IGSF11, IL10RA, IL1A, IL33, ISLR2, ITGB2, KBTBD6, KCNC4, KCNK3, KDM5D, KLB, KNDC1, L1TD1, LHX2, LIN28A, LLPH, LPAR3, LRCH4, LRRC17, LRRC19, LST1, LY86, LZTS1, MAB21L2, MAGEL2, MASP1, MGST2, MIA3, MNS1, MRAP, MRPL36, MSX1, NCF2, NCF4, NEIL2, NFAM1, NLRC3, NOSTRIN, NOTUM, NPY1R, NR5A2, NRN1, NUP62CL, OLFML1, OLR1, PALM3, PAQR5, PARS2, PATL2, PHYHIPL, PKIB, PKLR, PLAC1, PLCH1, PLD6, PLLP, PPBP, PPP1R3E, PPP1R3G, PRR15, PSCA, PTGER3, RAB37, RAB3B, RBP2, RERG, RGS17, RHD, RIPPLY1, RPL39, RPP25, RPS6KL1, RTL1, RTL6, RWDD2A, S100A9, SEZ6L2, SGCE, SLC11A1, SLC26A6, SLC27A5, SLC28A1, SLC2A2, SLC35F2, SLC38A4, SLC6A12, SLC6A4, SMPD3, SNCA, SNRPN, SNX20, SOD3, SPI1, SPN, SRPX2, STARD9, STK31, STRA6, STX1B, TAF7L, TBXA2R, TCF21, TCF24, TCTN2, TFEC, THAP6, TLCD5, TMEM102, TMEM119, TMEM140, TMEM169, TRAF5, TREML2, TRIM63, TRIM71, TRIML1, TRIML2, TTR, TUBAL3, TUBB1, TUG1, TYROBP, UGT1A9, UGT3A1, UPK1B, UQCR11, USP51, UTY, VGLL1, VIL1, WDR31, WDR89, WNT2, WT1, XKR6, XKR9, ZBTB3, ZFP42
